Paper: PMC13670681
Gene lists read by software from the paper's tables and supplementary files (Rummagene). Names were converted to human gene symbols, whatever the organism studied; row order is not kept.

Column: v1.xml-Table_5-Targets
Genes (7): KRT1, ALPL, LDLR, TMOD1, TMT1B, HPSE, TGFBI

Column: 13048_2026_2196_MOESM1_ESM.docx-0-Abbreviation
Genes (131): NFE2L2, IFNG, PIK3CD, CYP1A1, INS, TNFSF11, ACE, SIRT7, GNRHR, C3, ESR2, GPR3, IGF2, FOXO1, CDKN1B, HSD17B1, VEGFA, CD33, STAR, SELENBP1, PARP1, CYP7B1, CYP17A1, AGT, NOS3, CYP27B1, MMP9, ESR1, IL2, CYP11A1, PIK3CB, CGA, JAK2, NR0B1, NR5A1, BTK, CSF2, GAA, ATRX, AMPD2, SULT1A1, BAD, STAT3, MAPK1, BUB1B, POLD1, MYC, S1PR1, DNMT1, ELANE, BRCA1, ACKR3, CYP27A1, PTEN, PIK3CG, CFTR, IL4, BAX, YARS2, AR, CD40, F9, OTC, KIT, ATM, CAV1, AGXT, MMP3, IL17A, BCL2, AMH, IGF1, BDNF, TNF, MAPK3, ACVR2B, FYN, MTOR, TP53, BMP6, FAS, CHEK2, YARS1, CASP3, AGTR1, LMNA, CRP, PYGM, AKR1B1, STAT1, CFB, AFM, CHEK1, CYP19A1, SIRT1, SLC25A20, TLR4, KHDRBS1, MDM2, AGTR2, COMT, ASS1, BRCA2, CD40LG, NR3C1, MMP2, IL1A, PTK2, FASLG, PIK3CA, FOXO3, IL6, BMP4, KDR, CYP7A1, IL10, TFAM, CXCR4, KISS1R, ZMPSTE24, H2AX, IGFBP3, POR, TGFB1, BLM, UQCRFS1, SERPINE1, HMOX1, AKT1, ADIPOQ, IL1B

Column: 13048_2026_2196_MOESM2_ESM.docx-0-Target
Genes (10): TNF, IL6, STAT3, MAPK3, AKT1, IFNG, ESR1, TP53, PIK3CA, BRCA1
